Paper: PMC7871818
Source: Rummagene, which extracts columns of genes from supplementary tables. Genes are given as human symbols even where the study used another organism, and not in the table's order.

Column: TMDN_1_1166076.nxml--Unnamed_0
Genes (13): MT-ATP6 MT-ATP8 MT-CO1 MT-CO2 MT-CO3 MT-CYB MT-ND1 MT-ND2 MT-ND3 MT-ND4 MT-ND4L MT-ND5 MT-ND6
